Paper: PMC12166265
Gene lists read by software from the paper's tables and supplementary files (Rummagene). Names were converted to human gene symbols, whatever the organism studied; row order is not kept.

Column: CPT-118-177-s002.docx-2-Transporter
Genes (6): ABCG2, SLC52A1, SLC52A3, SLC52A2, SLCO1B1, SLCO1B3
